Paper: PMC11541956
Source: Rummagene, which extracts columns of genes from supplementary tables. Genes are given as human symbols even where the study used another organism, and not in the table's order.

Column: fvets-11-1461075.nxml-Table_4-Nearest_Gene
Genes (24): BCAS3, CADM1, CENPC, CNTNAP2, CTNND2, DOCK1, DTNA, FXYD6, GLRA1, GPRIN2, HHEX, KMT2C, LDB2, MAL, MALRD1, NEU3, NRP1, PLEKHA5, PXYLP1, RAB11FIP3, RAB40C, SCN7A, TMEM132C, VPS53
